Paper: PMC13594409 (part 4 of 4)
Source: Rummagene, which extracts columns of genes from supplementary tables. Genes are given as human symbols even where the study used another organism, and not in the table's order.

Column: IMT2-9999-e70172-s002.xls-S27-Table_S27_Significantly_upregulated_genes_in_classical_monocytes_from_patients_with_severe_disease_compared_with_healthy_controls; IMT2-5-e70172-s001.xls-S27-Table_S27_Significantly_upregulated_genes_in_classical_monocytes_from_patients_with_severe_disease_compared_with_healthy_controls
Genes (1785): ORM1 MALRD1 DCDC2B GRIN3B IGSF9B FAP RIMBP3C BORCS8 MRC1 PIK3R2 MEF2A SLC35D2 NSMCE2 NPPA EFCAB8 MYO16 R3HDM2 TCF7L2 CXCL13 TK1 DIP2B RABGEF1 OLFM4 BMX UBE2F LHFPL4 ANXA10 SMAD4 DNER RGL1 CCL23 STAB2 MME AUH PBX3 LMBR1 OCA2 MINDY3 TXNDC5 CHPT1 JARID2 CYP4F12 CEMIP ASH1L RPS20 ANKUB1 PELI2 ZNRF1 FLVCR2 EIF4E3 HSPB8 HS2ST1 NPIPB6 SGK2 FZD8 ZNF644 IRF9 OLAH MVB12B RUNX1 IGF2R BMP6 IL2RA SPDYE4 NUTM2E CYYR1 NDUFB8 FER AVEN MFGE8 PRDM10 C11orf42 KDM4C ANKS1A MAP2 EEF1G IDI2 SHB DRD3 EPX NRL USP25 PGA5 FAM186B EXT1 CDKN3 ETV4 HMMR PGLYRP1 RAD54L MAN1A1 PRIM2 GLP2R GALNT7 SLC27A6 SGMS2 KCNQ3 OMD ZNF777 RASA2 HFM1 GRIP1 HBG1 GLT1D1 CCDC175 NPIPB12 PCBP3 SLC2A12 RAB43 LCORL ZSWIM6 MAPK14 GPC3 SGIP1 BABAM2 TBC1D30 TYW1B SDCBP2 TEAD3 NSUN7 CCDC134 ZMYM2 CHRDL2 TLK2 MKRN2OS UPK3BL1 FNDC7 ZCCHC2 GYS2 RRM2 PLCL1 SIPA1L1 ZNF787 NT5M GPR87 C1QTNF7 PDE3A DOCK1 SRCAP CELF6 JAK3 GALNT8 NOXRED1 MANSC4 CDYL TUT7 PDZRN3 PPP4R4 NUP62CL TRIM55 SNX9 TXNL4A INHBC ZNF367 HS6ST2 LYN CDO1 UBR5 GJA9 CUX1 SLC4A11 ENTPD7 SPATA12 AREL1 KCNK9 CEACAM6 RCOR2 UGCG MOSMO UNC5A ROR1 SLC5A2 ADAMTS2 FAM20A CDCA2 ACSL4 RBM46 CPNE9 GNB1 SKOR1 UBE2M SBF2 EVI5 LIN7A HS6ST3 FBXO10 NR6A1 SYNJ1 UBE2W COMMD3 ZNF852 SEL1L3 INPP5A SLC71A2 LANCL2 MICU3 ATXN1 LAPTM4B FBXO38 KIF20A ABCA4 NEBL CLU PANX2 RAPGEF1 PAPPA SLC9C1 RFLNB CCDC39 GSTM5 PGS1 ADAM17 POU6F2 TMIGD3 CDR2L EPHA6 SNORC TMEM117 SMCO2 SORCS3 FKBP1B MAOA ANO10 DYNLRB2 CXCL1 PPM1L CA4 TNFSF12 EPB41L4B ACER3 FAR1 SLC10A7 SPECC1L FA2H SLA IP6K1 SLC36A3 WWP2 JMJD7 RPS10-NUDT3 USP47 MAGI3 CSGALNACT2 CPB2 UBR3 UBE3C COL21A1 FRMD5 FGD4 CEMIP2 FHOD3 P4HA3 FAM151B TPST1 SLC45A2 DENND1B PAN3 RAB17 EIF3CL CHST11 KIF1B EFCAB10 ADAM19 TSHZ3 MYBL2 IL17B IL5 PI4K2B EVA1B GPR39 FHIT VMP1 BLM CNPY2 FAM89A NKAIN2 PRSS3 TRIM67 ZNF782 GPR156 CLDN6 ADARB1 SPTBN2 SLAMF1 SIRT1 KIF4A MMP25 TMEM158 ZFP91 PACS1 ASPH SLC22A14 IGFBP2 TNPO3 STRN3 STMN2 MMP9 RBM47 MRPL12 ARSG VAV3 SUFU STK39 CCDC73 HTRA3 UNC5D ENPEP COL17A1 PLCB1 FRAT2 TRIM34 ARL13A PLEKHA7 AMBRA1 CPLX2 ANKRD2 SCO2 VNN1 TSR3 SLC45A4 JADE3 TEKT5 ESYT2 TDRD5 TG ICOS YIPF7 GYPB ZEB2 DAAM2 KDM4A TEX2 STX19 CRYM PDSS2 ARID2 CSGALNACT1 TBX15 ANKHD1 MEPE GAB1 KIF7 KISS1R PUM2 KCNIP1 ANGPTL1 IGF1R MKI67 SPAG6 MINDY4B TCN1 SMAD1 NNMT CEP55 SYNGR4 CNR1 CMC4 CNTN3 GRIK1 EXOC6B TNKS CNGB3 CALR3 ZDHHC11B PDZD2 SLC22A15 GOLGA8H CSNK1G1 SFMBT2 INVS DKK3 SNTG2 MCU LPGAT1 HTR4 CCDC68 ACKR4 WDR70 HLCS ENO4 SSH2 FSHR RFX3 LOXL1 PPP1R14B WWOX CYP4F3 TNFRSF17 PPP1R42 VOPP1 USP43 MATR3 ACSL1 FMN1 BMP2 RHOBTB3 MAP4K3 CRAMP1 TMEFF1 PSMA8 SPPL3 FAM222B REEP1 JDP2 SAP130 PIP4K2A NUP210L FAM184A ZNF718 ERMP1 GPR160 S100P SNX15 SIGLECL1 FPR2 CDV3 DACH1 OVCH1 THSD8 PTEN SLC26A7 GLRA2 TRAK1 ATP12A GUCY2C ANKRD6 GAS6 NRN1 SMYD3 KLF7 ABL2 SESTD1 SULT6B1 PENK PI3 BAIAP2L1 TAF2 SHPK SORCS2 SLC39A11 VEPH1 ALPK1 ARG1 EZH2 C7 ZNF423 AGTPBP1 FOXO1 FBXL17 ADCY10 CPHXL TMOD1 ZBTB16 ZEB1 ANXA8L1 SYT6 TM4SF20 RHOU CAMKMT CUL3 MUC13 STK32B BIRC5 PDE10A U2AF1 GLOD5 CIT CMTM4 CERS6 EYA4 MMP24 DAB1 PACSIN2 SH3GL2 GDAP1L1 NPIPA8 STAG1 KCNQ4 CTNNA3 SOCS1 MAP3K19 CHN2 HEYL ENDOG NSF CHRM2 DACT1 GALNT14 RBFOX2 KDM3B VPS13B NMNAT2 C4orf36 MS4A5 NODAL ANKRD33B XRRA1 CDC50B TUBA4B GNAQ C1QC PPL CDC42BPA NOL10 PPP1R35 SMURF1 RAPGEF2 PYCR1 PRL PRICKLE4 ME1 ZHX2 MCM9 C12orf56 DLGAP1 PHF21A DOCK5 RGPD8 SPON1 CMTM8 GAREM1 TLK1 HORMAD1 MRAP ZNF81 DEFA4 S100A9 MGAT5 NCOA2 SPATA1 PP2D1 PIK3R5 XPO6 ITPKC UBE2R2 JCHAIN PROS1 ENTPD3 FOXC1 TBL1XR1 RNF212B TMEM131L PPARG STIM1 NFKB1 ECSCR RHOXF1 NLRP5 CDYL2 GCLM FAM228A ARHGAP6 SNTB1 DHCR24 RUMY4 EYA2 ETV6 EIF4G3 GPC1 SYNDIG1L PBK SEMA3G VPS8 INKA2 FBN2 NDUFA7 GREB1L DHFR ACMSD CLASP1 PDE3B XG OTOGL C3orf22 PPP3CA ADAMTS3 TMEM131 ELMO1 CXCR5 TLE6 C4BPA PCSK9 R3HCC1L TMPRSS9 CMYA5 SUMF1 LARP4B GALNTL6 IPPK PRCD RSPH10B2 LTF WNT3A SDC2 ANKDD1B CPO PLD1 FRRS1 TBC1D23 EDNRB RMI2 STPG2 KIAA0825 SMAD3 RIMS1 NTSR1 HORMAD2 TCF4 ITSN1 B4GALT5 UST CBFA2T2 ERCC6L2 TNFRSF10C HOOK2 KCNH7 HKDC1 CLIC6 LHFPL3 TIAM2 MCF2 SIPA1L3 DOCK8 TEKT1 SPOPL IL1R1 CDKAL1 PRB1 AGO4 PPP3R1 PDE7A CDKL2 GJC2 OOEP KLHDC10 FCHO2 SOS1 ARHGAP42 RHEX SLPI HUS1B RBM27 WDR26 ITGA1 TAS2R20 RSPO3 LCOR ZNF750 ARFGEF2 TRPS1 MZT2B PEX14 LMTK1 RICTOR KCNT2 PRKCB SPRED2 C8orf88 PKMYT1 PPIC ACOX2 FAM194C SHCBP1L TEX12 ANLN FAAH2 NPIPA7 KCNK1 PRKCA IMPG1 SLCO4A1 FIGN CFAP100 NACA2 MED13L SCAF8 PRR16 AHCYL2 NLRP7 BICRAL HPSE2 HIGD1B TANK EBI3 PLXDC2 ANGPTL7 FSCN3 SUSD1 COL5A2 RAB8B SAMD8 CHMP4A CPNE4 SRXN1 SH3RF3 XRN1 BACH1 SLC6A13 TBC1D14 CPEB3 ZNF407 CRB2 SCMH1 CFAP53 HIVEP2 CTHRC1 SLC1A1 PLCH1 DNAI1 MCTP2 ASPM FOXK2 FNDC3B UPK2 HOXA4 KIF13A LCN2 VPS37D EFCC1 XYLT1 HCRTR1 CRADD STPG4 HOXA9 SLC22A31 SHISA6 ADORA2A STK24 ANXA3 KIAA1549L FBXL13 CA1 ABCA12 AOX1 ESRRB TXNRD1 APOO PICALM ARHGAP39 RAD51B ERICH2 ALYREF KCNK13 PFN4 THRSP LRRC24 ARMH4 ATP8B4 TSNARE1 ZNF710 TRPA1 KIAA1958 SYT9 PTPRQ CRISP3 ACER2 SLC16A7 CP NGEF FBXO39 CACNA1D ZDHHC17 C6orf58 SLC7A10 ANO2 SRPK1 PTPRA AP3B1 TFAP2E LIMK2 GNG12 ARPC4 FAM184B TDRD10 IFI27 XKR6 PLEKHG6 STAT5B SAMSN1 C1orf226 SLC5A11 SAP30 ARMH3 SEMA3A CDK19 ILDR1 RPS10 LDLRAD3 SERPINC1 UTY FBXO34 PIK3C2A GNA14 VWA3A PARP4 GATAD2A ZFAND3 RLN2 LIMS3 PIM1 FNDC5 ACVR1B NCOA1 INHBB NOS1AP UPP2 REPS1 MBD5 EPDR1 MAP3K12 SYCE2 RBM11 SPDYE1 SHBG GAB2 DLG2 ADK GPRIN3 ARHGAP24 ENTHD1 SATB2 SCG5 CASK CATSPERE PLSCR4 CEACAM8 PPP1R12B DYRK1A CHSY1 GIMAP5 NAMPT MAP3K2 ZFYVE9 TENM1 KCNG2 TNRC6A NT5C2 MGAM2 CACNG6 CNGA4 KMT5B ZNF20 LIN52 GCA TMEM144 RANBP9 BTBD7 PLAC8L1 CTU1 ZRANB3 AP4E1 EPHB1 NDUFC2 SPRY3 OSTN TEX38 PITPNA CNTN5 DIAPH2 SREBF2 RSPO2 APBB1IP NDUFA13 GPER1 PIAS1 TCP10L CHST8 RGPD1 NUDT4B SLC26A8 FKBP5 QTMAN ZDHHC2 RFX7 SAA1 DRC11 CEBPB ARIH1 ZNF860 SFMBT1 TEX46 ZDHHC20 PTPRT C1orf167 CLIC4 HPGD PTBP2 PDE8A CHRND HP MSH3 KDM6A TUBB3 SIPA1L2 SYNC CPQ PLXNC1 NUMB SEC22A NKAIN1 OSBP2 STAU2 SMC1B ACOD1 RPS6KC1 BLOC1S1 CORO2A ICAM4 RBL1 MYRIP ZNF708 SMARCA1 TBC1D8 FMOD TPRG1 RNF111 SDK1 MAP2K6 AQP9 GPR176 TEAD1 ZNF410 ABCF2 SCAPER WSB2 RNF169 DNAH8 PARL MICU2 GDF5 CXCL17 CDK1 SPATA9 LRRN1 PMF1 PSEN1 MZB1 CEPT1 KLHL2 CUBN SFRP2 PRKCE RNF144B ECHDC3 DENND1A OPN3 PDE2A MOXD1 LSAMP KCNE2 ECI1 PPP1R14C PRSS51 CITED4 GALNT4 PLPP1 RYK MYO5C ALPK3 ABHD17C CACNA1I MICU1 ATAD2B SMG6 TGM3 NBAS VPS54 PIBF1 DKK2 ST6GALNAC3 SV2C MSH4 SLC10A6 PIK3CA JAKMIP3 SMPDL3B PITPNC1 KCNMB4 CLEC2A HPR GPC5 KRT1 CFAP161 CD163L1 SIGLEC5 KLF14 DOCK3 NPIPB13 GABRR2 STRN MYBPC1 GLIS3 TET3 RNGTT LRP11 MUSK ERC2 CCL24 GATAD2B HBZ CD24 TROAP DAO HSD17B3 MEP1B TEX53 PAG1 CLRN3 ATP13A3 CTNND2 EPC2 SRSF9 EMID1 TBL1X LYPD6B DENND4C LRCH2 MYRFL AQP11 PTTG1 FAM107B DTNB ARHGAP26 DUSP16 KCMF1 ZFPM1 NRG3 CCDC91 EID2 ITFG1 SPDYE5 CNTNAP3 FAF1 DTNBP1 MTCP1 CUEDC1 MSRB2 FAM89B CPE LIPK SLC36A4 MAPK8 PCP4L1 KYNU GPHN UBE2S SLC35F1 ATP9B DOCK2 SLC22A10 ZNF609 SPOCK1 LMTK2 IFI30 COG5 BACC1 CDK15 ST8SIA4 STK3 BRAF AS3MT CLDN20 MON2 REC114 PHOX2A PSMD5 CEBPD SPIDR B4GALT6 FBXL14 ACVR1C PHLPP1 STXBP5 OIT3 WDR88 TMEM135 DGKI WNT11 SLC22A1 C3AR1 PTPRJ SLC36A1 RNF38 TXK TMTC2 TRIM62 FGL1 ALDH1A2 FRS2 DENND5A CHKA BOLA2 SWAP70 INPP4A ZFP2 SLC4A9 TFF3 HSD11B2 ITIH2 MAPK1 METRN TTK SNAP91 ZC3H12C IL20RB NAP1L2 SPATA45 ADCY3 TRPC5 EVC2 ADGRB3 ARL14EPL MAP2K1 CTSG SERINC4 MEOX1 PPP3CB TEX28 ABCA13 CRK CORO2B LOXHD1 USP50 HBE1 TBC1D5 TEX52 CPEB4 CDHR2 AMPH ITGA7 KREMEN1 NKG7 SLC9A8 IL18R1 MERTK SNX24 SLCO5A1 LRRC37A3 ZNF878 BCL2 CCDC71L NELL1 GPATCH8 ADGRG7 CPA6 KLHL10 GRPR SMO ADGRG3 ASPHD1 ACSL3 PDE4D LPP EGLN3 FDX2 ALOX5AP ANKDD1A RAP1GAP KCNJ15 MEIOB KCNH2 C19orf18 FAM193A ERG PALD1 TSPAN1 GRIP2 NEK7 BMPR2 SOS2 SLC24A3 HBM C11orf97 ZNF608 CNTD1 IL1RAP EDA KCNV2 PHACTR2 CFAP58 RAP1GAP2 LIPF ASAP1 SIK3 GPR27 BRI3 ALAS2 UCHL1 DERL3 SLC27A2 OIP5 UBTD2 TGFA SOCS6 TNFAIP6 ARHGAP15 NUF2 PDLIM4 EPAS1 TLR2 GRB10 CASD1 ZNF670 DEFB131B RDH5 ACBD3 MS4A3 TRAF3 GBF1 MAP3K1 FRAS1 RHCE GIPC2 ITCH NCOA6 GAS2 MGAM BCL6 TMEM151B DIO1 PPP1R3B EVC MAML2 C1QB XKR3 E2F7 SLC1A3 RLF MESP2 RASSF3 KSR1 TENT2 CXCL6 GLT8D2 LSMEM2 PAM STARD13 COL23A1 CGREF1 SHOX2 PRRT4 VTI1A MS4A4A FBXL20 FLT3 TRAPPC9 CD55 TSLP TBK1 LHFPL5 PDCD1LG2 PKP4 GJD3 POLE2 UBE2H DYSF KL CDC20 TAB2 ALDH1A3 RNF185 ANK2 COMMD7 KLHL8 EIF4A1 KIF13B C5orf47 INO80B SLC27A4 ZHX3 SLC12A6 GRIK5 CCDC196 CTSD UTS2R NECTIN2 CFAP47 SH3PXD2B L3MBTL4 CAMP RNF149 KCNS3 RIPOR2 PCNX1 NETO1 ARHGAP11B ACSS3 AZIN2 CRMP1 CXCR1 FOXD1 CALHM3 UBAP1 TRIP4 CREB5 TICAM2 ARHGAP19 CHAD ZXDC TRIP12 COL4A3 BASP1 SPDYE2 CAPN14 ANKRD13C CDCA5 MS4A4E GPD2 ZNF251 FAM241A ZNF148 DCST2 RAB3C OVOL2 LARS2 KCNK5 SLC35D1 PKD1L3 FBXW7 PFKFB3 RBP4 HIPK2 OPRM1 E2F2 ATXN7 C10orf71 SH2B2 DNLZ ATP11B WDR20 ZSCAN32 KIFC3 VPS13D TBC1D15 MUCL1 RPS17 SPP1 TMCC2 CABP7 HBD NFIA DLGAP2 PKD2 DIABLO SLC20A2 TSPEAR RLN1 SIMC1 SH2D4B EPB42 PCOLCE2 ABCC1 PDC CLDN10 SPSB1 COX7B2 SLC39A8 NEURL2 C3orf49 ELF2 SEL1L2 ARSI NTM RRAS CDC42SE2 GSTT2B RCOR1 TBC1D22A UBASH3B HTRA1 NR2C2 HTR1F DPYD C9 ATP11A TSHZ2 COP1 ATP5PO HOXA10 DEFA3 OR2B6 A3GALT2 GPR42 FZD6 TBC1D22B RPS6KA2 METTL6 KIF2C FREM1 RALGAPA2 CDC25A PRB2 TAF10 CENPF NICN1 CCNA2 TPX2 BIRC6 STAM2 ALPL AGBL5 DTX1 PLPPR3 OR6N1 STON1-GTF2A1L DNAH9 PLCL2 SNAP25 STEAP1B TFCP2 P2RY12 SCN5A SIRPD SLC26A5 TMBIM4 RASGRF2 IL1R2 FRMD7 WDFY3 SPTLC2 E2F3 PHEX SPRY2 COL26A1 USP32 DGKG CA8 MROH9 ARHGEF5 SLC8A1 RLBP1 ZNF654 SCN11A WNK2 ABLIM3 GCNT7 CAB39L CCL27 BIN3 RIC1 PPP2R2D ZC3H12B MMP2 MBD2 GNG10 TNFSF4 MFAP3 FRY FAM217A ZNF709 ZNRF2 CYP3A7 HEBP2 PDS5A CCR3 SEC24A GRB14 FAM177B RDH12 KANSL1L CACNA1E GPS2 POU2F1 PRKD1 VSIG4 PLGLB2 CENPA SAMD14 NFIL3 CASTOR2 SLMAP PRKCG RNF24 B3GNT9 FCHSD2 KLK14 RARRES1 EDIL3 CD200 SPIRE1 TMEM39A KCNMB3 ZNF311 NUP98 DENND4A HBG2 UBE2E2 RALGPS2 ARHGEF18 SPATA32 TEC MEF2B ADGRL2 EGFLAM IL34 GLRX5 KRABD1 PTGFR RUMY3 KIAA0319 ATG7 CD63 PLA2G4A TRAPPC10 SOX5 CACNG3 TMCC1 BTNL3 PXDNL NCAM2 PPM1B SSPN NDST2 KLHL20 ITPR2 DEGS2 ZNF565 MAP2K4 PDXP TMEM238 RGS7 PPP6R3 CXorf58 PLS1 SCFD1 TYMS MED13 SLC23A2 SMAP2 TNS3 IL19 CTLA4 FOXH1 CLC CAB39 CHUK EYA3 TMEM121 TRIM9 CDK14 CEL LAMC1 MAP6D1 SERPINE3 LRMDA PLAC1 KITLG RBP5 FAM209A IL7 SAP30L PTPN12 SUGCT ADNP2 KLHL5 DGKK GUCA1B FNDC3A FBXO11 IFNAR2 RRH HIGD1C COBLL1 QKI MEGF9 GRK3 DRC2 FCGR3B HBQ1 WDR44 KCNMA1 BMP2K SULT1A4 GYPE PIWIL4 BAAT TLL1 LRGUK CYP7B1 ZNF438 GRHL3 DISC1 C14orf39 MAML3 PLAC8 KLHL14 ACACA TMEM200B PIK3CB CCNA1 RAI2 HECA PROSER2 HOXA7 PSMA2 RAB10 SLC16A6 SVIL VKORC1 FSIP1 CST7 TCF12 ANKRD17 LEFTY1 MMP21 CAMSAP3 TBC1D16 CC2D2B CD177 NSUN3 KCNE1 CYP19A1 SCGB1A1 TACR1 NFAT5 LRRC7 ARPC1A AHSP IRAK3 MAMDC2 PRTN3 PCSK1 EXOC4 ARFGEF1 WDR7 SPATA22 FYN OXGR1 DENND6A IL22RA2 CPNE8 MMP8 SPINK8 USP9Y IQCH MPP2 CCDC178 HIVEP1 XRCC4 GPRC5D ABL1 BCL2L2-PABPN1 ZFAND6 SMIM18 EXOC6 WASF1 MREG DEUP1 ALCAM SYNM KDELR3 KDM2A RAB12 ITGB3 STIMATE RABGAP1 SLC9A9 XPR1 SEC24B CCDC192 KIAA0232 CAPN3 NLK MYO1H TP53TG5 GAS7 FAM171A2 TAC4 PSCA PRSS41 RGPD3 RUMY2 TAS1R1 TNNI3K CRLF1 SLC9A2 RBP2 METTL24 GMEB2 RLN3 SQOR DCAF1 TIMP4 MTMR3 SGMS1 SLC18A2 DPYS CDC45 MXD1 TMTC1 EYS NCK2 JAZF1 FOCAD CCL7 FAR2 SYN2 SMOC1 CASKIN1 LYVE1 LRRC39 ARMC9 PSAT1 TTLL5 ZNF730 EQTN CELA2B MAP3K5 RGS7BP ANKRD34B NRF1 SPATA21 RAB4B GABPB1 LONRF3 MKLN1 ANKRD22 INSL6 AGFG1 TRIM6 DACH2 RTEL1 ATRNL1 RGL4 CDKL4 CATSPERD TMPRSS11D CSNK2B DOCK4 ZNF177 DCC GPR137B DGKH GREM2 URAD RAB19 C7orf25 CIB3 ANGPTL2 CIB2 ADGRL3 SH3D19 CDK8 WDR37 BCAS3 TDRD9 CMTM1 LMOD2 ACP4 IL10RB LRRC9 HSD11B1 ZDHHC19 ERC1 CYS1 NEXMIF GAD1 CHN1 AKAP14 CR1 AKNAD1 ADAMTS19 CCNB2 HDAC4 TMCO2 ARL15 THSD7A CDKL1 CLEC2L ANKRD23 RHBDL3 RNASE3 BTRC EEF1E1 RFLNA SLCO3A1 PLEKHM3 NBEA PHC2 RUSC2 CENPM DLGAP5 ATF6 PYY SNX7
